Paper: PMC6811982
Gene lists read by software from the paper's tables and supplementary files (Rummagene). Names were converted to human gene symbols, whatever the organism studied; row order is not kept.

Column: mmc4.xlsx-Sheet1-Unnamed_3
Caption: Multimedia component 4
Genes (15): THY1, COL6A3, RUVBL1, FGB, FGA, SERPINF1, RPS12, CAPNS2, PAFAH1B2, CSTB, MPST, RIDA, CBX3, CDH1, FGG
